Source: Rummagene, which extracts columns of genes from supplementary tables. Genes are given as human symbols even where the study used another organism, and not in the table's order.

Genes (116): ABCA1 AK4 ANXA7 AP3B1 ARHGAP20 ARID4A ASB2 ATG12 BATF BLCAP BPY2B BTK CALM3 CBFB CD38 CDAN1 CDC123 CDH20 CDH6 CHCHD4 CHRNA3 CIDEB CIITA CITED2 CLEC18B CLOCK CNMD COL19A1 COMMD6 CPE DLG3 DNAJC12 EIF4G1 EIF4G2 EXOSC3 F10 FAM13B FKBP15 FLT1 FLT3LG FRK GADD45G GNB1 GOLT1B GTF2H2 HLA-DPB1 HLX HRAS ICAM2 IDH3A IDH3B IFNA5 IL17A ITGB1BP1 KCNH2 KCNJ16 KCNQ4 KCTD11 KCTD17 KIF21B KPNB1 KRT81 LENG1 LNX1 LRP12 LSS MACO1 MAP1B MAP2K6 MCF2 MCOLN1 MED13 MMP17 MNS1 MSRA MXD4 MYL3 NCF2 NR1H4 OR6F1 OXTR PAFAH1B1 PANK1 PDGFC PDLIM1 PELP1 PF4V1 PLSCR3 PPIAL4A PPRC1 PRDX1 PSMB1 PSME3 RC3H1 RCAN3 RLIG1 RPL23A SARNP SCAMP5 SDC4 SERPINE1 SHOC2 SLC6A7 SNTG1 SNX7 TAGAP TEDC2 TIMM8A TJP1 TOP1 TOPBP1 TRIB2 TRIM39 UQCRQ VRK1 WDR43
Column: EMS117977-supplement-Supplementary_Data2.xlsx-6235_preselected_GeneSets-Unnamed_541
Caption: run the final BubbleMap analysis, we used a total of 24 selected gene sets (**Supplementary Data 2**)

Genes (115): ABHD6 AIRE ARHGAP5 ATOH1 ATP2C1 ATP5MG BCKDHA BEAN1 BMPR1B BPNT2 C1QL1 C22orf31 CASP1 CCN2 CCT3 CD2 CEBPA CFAP97 CHI3L1 CHMP2B CLC CLCNKB CLDN7 COPE COX7C CXCL9 CYCS CYP2D7 DCT DEFB105A DEFB121 DNM1L DRC3 EMC2 ESRP2 F12 FDXACB1 FGF12 FLOT2 FRMD5 FRZB G6PD GALNT12 GNB4 GTF2A1L HAGH HBA2 HIF1A HMOX1 IFNG IGFBP4 IL6 INF2 IRF7 ITSN1 JAK3 KCNK10 KCNN2 LARP4 MFAP4 MID1 MID2 MRPS33 MTSS1 MYL6 MYT1L NDUFS8 NFASC NPHP4 P2RY12 PA2G4 PCDH10 PELI2 POLR2A PPME1 PRLR PRR11 PRR7 PTBP2 PTX3 QRSL1 RAB4A RALA RAMP2 RAPGEFL1 RCN3 RHEBL1 RHOB RIMS3 RPS24 RUNDC3A SDR16C5 SERF1A SLC16A7 SLC25A43 SOCS1 SP4 SRC SSR1 STAU1 STX4 SUPT3H TAAR5 TCF25 TCIRG1 TIMM23B TNFRSF13C UBR5 UCHL1 UTP18 VEGFB VPS26A WNT5A YWHAG ZNF618
Column: EMS117977-supplement-Supplementary_Data2.xlsx-6235_preselected_GeneSets-Unnamed_542
Caption: run the final BubbleMap analysis, we used a total of 24 selected gene sets (**Supplementary Data 2**)

Genes (118): ACAT1 AIM2 ALDOA ALKBH7 AMACR AQP8 ARPC5 ATP6V1B1 BCCIP BCHE BCL9 BET1L CCDC88B CD151 CD19 CD81 CDKN2B CHP2 CKS2 CLCF1 COA1 COPS5 CPT2 DACT2 DGKK DICER1 DIRAS2 DLG2 DMAC2L DNAJA2 DOK2 DUOXA1 EARS2 EEF1A1 EFCAB9 ESS2 F13A1 FANCC FBXL4 FST GNAS GPAA1 GPR37 GPR88 GTF2B HMGB1 IL33R IRAK1 ITK KBTBD11 KCNK13 KIR2DL1 KMT2E LAMP1 LIPA LRRN4 LTBP4 MACROD2 MCU MIER2 MLN MRPS27 MTNR1B MYCN MYLK NASP NDUFA12 NKIRAS2 NME1 NPTN NUB1 NUBPL OPRM1 OR4B1 OSTC PAICS PCBP4 PCDH18 PCNT PDGFRL PER1 PLEKHA4 POLR1G POMP PPP1R1B PPP3R1 PRDM13 RAD18 RASD1 RBM24 RHOBTB1 RPH3AL SCG5 SDC4 SELENON SLC16A10 SLC25A41 SLC38A2 SNRPF SNTN SQLE SYT9 TCFL5 THRAP3 THSD4 TLN1 TMSB4X TNFRSF10B TOR2A TRAF6 TRIM26 TYR UCHL1 URGCP VN1R3 VPS16 WASL YARS1
Column: EMS117977-supplement-Supplementary_Data2.xlsx-6235_preselected_GeneSets-Unnamed_543
Caption: run the final BubbleMap analysis, we used a total of 24 selected gene sets (**Supplementary Data 2**)

Genes (117): ACTA2 ACTR1A ADRB2 AMDHD1 AMOTL1 ANXA6 AOC2 ATP1A3 B2M BEND5 BMP10 C1RL C1orf122 CCDC166 CCDC6 CCL4 CCND1 CCND2 CD1C CD276 CENPI CFAP69 CHMP4B CIMAP2 CLGN CLN5 CNTLN COMMD5 CTNND2 DDOST DIO2 DTNBP1 EEF1A2 EFEMP1 EML3 EMP2 ENY2 ESRRA F13B F2R FNBP1L FSTL1 FZD8 GHSR GOLGA8H GPER1 HBEGF HCFC1 HNRNPA2B1 HNRNPC IL18R1 IL9 IP6K2 IRF2 JOSD1 KCNJ8 KCNK5 KCNK6 MAPK3 MBL2 MDFI MFNG MMP3 MREG MRPS10 MYOCD NCBP2 NCLN NDUFB2 NSD1 NUDCD2 NUDT21 OBP2B OPLAH PARM1 PGAM2 PGR PHF21B PKHD1 PMP22 PSMA3 PSPC1 PTPRG PTPRN PTPRT RGS5 RNASE3 RP1 RRAS2 RTN1 SCARF1 SDHA SELENOT SEPTIN4 SGK1 SGK3 SHF SIRT1 SLC25A39 SLC37A4 SLC5A8 SMPD3 SPDL1 SST STX7 SYNPO SYT13 TACR1 TLR8 TMEM74 UBQLN4 UFM1 UGP2 USP8 VCP VSIR YJU2B
Column: EMS117977-supplement-Supplementary_Data2.xlsx-6235_preselected_GeneSets-Unnamed_544
Caption: run the final BubbleMap analysis, we used a total of 24 selected gene sets (**Supplementary Data 2**)

Genes (118): ACAA1 ADCY1 ADCYAP1R1 ADRA1B AK3 ANKRD1 ASCL2 BHLHA15 BHLHE41 BIRC5 C11orf96 C8A CALM2 CAMSAP1 CANX CDH3 CITED2 COTL1 COX6A1 DCX DEFB1 DKK3 DZIP1 EIF5A2 EMG1 ESPL1 ETHE1 F11 F2 FABP1 FASTKD3 FGFR2 FSTL3 GADD45A GRB2 GRIA3 HIGD1A HLA-G HYAL2 IRF4 ITM2B KCNJ2 KCNQ2 KDM5A KDM6B KIAA0232 LCP1 LIMK2 LPCAT3 LRRC8A LSM6 MAP1A MAP2 MFF MORC3 MYO5C NCF2 NCS1 NKAPD1 NKIRAS2 NMNAT2 NTN5 NUP35 OR5AR1 PGLS PIGS PIK3CD PLOD1 POLA2 PPP1R13L PRPF38A PRR15 PRSS23 PSMD4 PTBP3 PTGER2 PTPRN2 PTPRZ1 RBFOX1 RGS21 RIPK2 RNF11 RPL41 RPS24 RPS6KA3 RTN3 SERPINE2 SH2B1 SHC4 SLC30A5 SLC44A1 SMYD2 SNX2 SP8 SPP2 SPTBN4 STARD6 SYTL4 TBX5 TGFB3 THAP5 TMEM59 TMIGD2 TP53INP1 TRIM35 TUBA1A UBE3C UCHL1 USP18 VAV2 WASL WDR4 WDR45 ZAP70 ZBTB7A ZMYND8 ZNF503 ZW10
Column: EMS117977-supplement-Supplementary_Data2.xlsx-6235_preselected_GeneSets-Unnamed_545
Caption: run the final BubbleMap analysis, we used a total of 24 selected gene sets (**Supplementary Data 2**)

Genes (115): ADGRL2 ADNP2 ADRB2 AFF4 AICDA ALDH3B2 ATXN10 BHLHE40 BRCC3 CALM1 CASP8 CCL5 CD24 CD300LD CHRNA1 CRK CTCF CTNNA1 CYP4F8 CYP51A1 DHRS7B DPH7 EBI3 EFCAB3 ELP4 EPX ETF1 F7 FECH FKBP1B FN1 GATB GCAT GDF1 GEMIN4 GLIPR2 GOLPH3 GPC4 GPR61 GRIPAP1 GTSE1 HCFC1R1 HERC6 HIF1A HLA-G HNRNPH1 HSP90B1 HYOU1 IFNGR2 IL12A IPO7 ITGA2 JAM3 KCNS2 KIF13B KLK8 LCAT LCP2 LRFN5 MACROH2A1 MAGEA11 MAJIN MBNL3 MED14 MORC4 MRPL9 MRPS5 MYCN NAPSA NBPF11 NDUFB3 NDUFS4 NPDC1 NRAS OR5B3 OR5M3 PCBP3 PCYT2 PHEX PLA2G4A PLIN3 PPFIA2 PRODH2 PSD PTGS2 PTPRG RAB35 RANBP3 RELT RRAGA SDR16C5 SH3TC2 SHH SLC27A1 SLC7A7 SMARCAD1 SNRNP25 SRA1 SRD5A3 SRGAP1 SRR SSTR1 STAT5B STATH SYT10 TEX14 TEX2 THEMIS TIPE3 TPCN2 UTP3 VIPAS39 VMP1 WDTC1 ZNF706
Column: EMS117977-supplement-Supplementary_Data2.xlsx-6235_preselected_GeneSets-Unnamed_546
Caption: run the final BubbleMap analysis, we used a total of 24 selected gene sets (**Supplementary Data 2**)

Genes (116): ACAA1 ACACA AGT ANGPTL3 AQP6 AQP7 ATG16L1 ATP2A3 AXL B2M B4GALT4 BEX1 BTAF1 CARMIL1 CCDC32 CCDC59 CDK5 CDK5R1 CETN2 CFL2 CHMP5 CKS1B CLU CXCR3 DDIT3 DHODH DNM1L ERO1B F9 FAM110B FAM149A GATA4 GDF10 GLUD2 GMPS GNB3 GPAM GPC3 GPR63 GRIA3 HGF HTATIP2 HTR1A ICAM4 ICAM5 IFNA6 KDM7A KRAS LOX LPAR3 LRRTM1 LTBR LY9 LYST MON1A MRPL57 MTCH1 MYL12A NAV2 NCF4 NCK1 NEBL NF1 NFIA NINJ1 NKD1 NUF2 ONECUT1 OR4C11 OR9K2 PACSIN1 PAQR8 PHGDH PIGK PIGW PKD1 PLA2G2A PLP1 POLR3E PPP4R2 PPP6C PRKCA PRPSAP1 PSD3 PSMD7 RABL3 RASGRP4 ROMO1 RPLP0 RPLP1 RUNX1 RXRB SCMH1 SEMA5A SERPINB10 SESN3 SIRT3 SLC22A17 SLC27A1 SLC6A18 SUGP1 SVIL SYTL4 TCEAL2 TOMM7 TOX TRIR TSFM TSG101 UBE2D3 UTP6 VPS11 ZFY ZNF219 ZNF654 ZYX
Column: EMS117977-supplement-Supplementary_Data2.xlsx-6235_preselected_GeneSets-Unnamed_547
Caption: run the final BubbleMap analysis, we used a total of 24 selected gene sets (**Supplementary Data 2**)

Genes (114): ACOX1 ADO AFF3 AK5 ALDH1A2 ANKRD10 ANO2 ASPG ATP13A5 ATP1A1 ATP5MJ ATP5PO ATXN7L1 BCL2L13 BTG3 CALM1 CD36 CD40LG CDCA8 CDHR1 CELF1 CMTM7 COMT CPT2 CREB3L2 CSTB CTSC CXCL17 DAG1 DENND2D DHX15 ELAPOR1 FABP1 FABP6 FAM20A FAM217B FHL2 FLG2 FUT4 GDF11 GFM1 GGNBP2 GPR61 GRIA2 GRPEL2 GUCA1C HADHB HAT1 HLA-DQB2 IFNAR2 IFT22 IL2RA IRAK2 KCNH2 KCTD17 KIAA0408 KIF21B KMT5C LDB2 LTB MAX MEF2C MMP3 MYBPC1 NALCN NDUFS4 NFE2L1 NFIB NIP7 NOD2 NOS1 NOVA2 OPN1MW2 OR1A1 OR4Q3 PAM PAN3 PF4V1 PFDN5 PHB2 PIM2 PIP4P2 PPP2CA PRNP PROS1 PTPMT1 PWP1 RCOR2 RDX RIGI RPA1 RPRD2 RRP15 RTN4RL1 S100A8 SAMTOR SH3BGRL SLC25A40 SNX1 SOBP SP1 TERT TFB2M TLR9 TMEM231 TRAF6 TTC7A TXNRD1 UBE3A VEGFA WIPI1 YLPM1 ZBTB2 ZHX2
Column: EMS117977-supplement-Supplementary_Data2.xlsx-6235_preselected_GeneSets-Unnamed_548
Caption: run the final BubbleMap analysis, we used a total of 24 selected gene sets (**Supplementary Data 2**)

Genes (114): ABHD16A ACOT13 AKT3 ALDH18A1 ALKBH5 ANAPC10 ANKEF1 ASAP3 ATG16L1 ATP2B4 ATP6AP1 ATPAF2 BAIAP2 BCLAF1 BST2 CALM3 CBX5 CCT4 CD48 CD55 CHMP4B CHUK CLIP3 CNTNAP2 COX7A2 ETS1 EVA1C FAM20B FOXP3 FZD8 GDF15 GINS2 GLUL H3C8 HPD HPX HSD11B1 ICAM1 IFIT3 IGFBP6 IRAK3 KCNMA1 KCNU1 KDM2A KDM4A KIF21B KIT KPNA5 LCE4A LETMD1 LOX LOXL4 LPL LRP2 LRRN4CL LSP1 MAP3K7 MARK2 MED18 MERTK MN1 MSRA MTMR2 MYBL2 MYCL NCDN NEUROD2 NFAT5 NFKBIE NOL4L NOX4 NR2F1 NRF1 OR2D2 OR4M1 PAXIP1 PDGFRL PIR PKP4 PLA2G6 PLCG2 PRKAG2 PTGFR RAB27A RAB4A RAB5B RAPH1 RASD2 RBP4 RBPMS2 RPL3 RPL8 RRBP1 RTN4 RUNX3 SEC22B SERPINB2 SGCA SGPP2 SKIDA1 SP2 ST8SIA4 STOML2 SUSD2 TAX1BP1 TBC1D5 TOMM40 UBALD2 UBE2W USO1 WNT11 ZFX ZHX3 ZKSCAN1
Column: EMS117977-supplement-Supplementary_Data2.xlsx-6235_preselected_GeneSets-Unnamed_549
Caption: run the final BubbleMap analysis, we used a total of 24 selected gene sets (**Supplementary Data 2**)

Genes (109): ABCF2 ACSL1 AFG2B AHSA1 ANGPTL2 AP1M1 APBA1 APLP2 ARHGEF2 ATP5PF ATP6V0D1 B4GALT7 BEST1 BIRC2 C4B CACNB4 CALD1 CBX4 CD27 CIMAP3 CLDN18 CLU COL3A1 CREM CRY2 DHTKD1 DOCK8 FAM170B FAM20C FCN3 FN3KRP FYN FZD4 GABRA1 GATA3 GDF2 GIMAP5 GK5 GNAT2 GNS GRHPR HACL2 HIRA HMG20B HSP90AA1 HYAL1 IRS1 ISCU ITGA11 KIAA0513 KIRREL2 KLF12 L3MBTL3 LGI1 MAP7D3 MLC1 MME MT1A NDUFS2 NEUROD1 NFKBIL1 NOP58 NPDC1 NUDT21 OR8K5 PALM2AKAP2 PAQR9 PDCD11 PIP4K2A PKIG PLTP PNN POLR3B PSG5 PTGS2 PTPRC RAMP3 RAPGEF6 RIPK3 RNF14 RNF32 RPL27A RPS2 S100A13 SCNN1B SEPHS1 SERPINB8 SERTAD4 SLC12A2 SLC34A1 SLC35F6 SLC46A2 SNX19 SP3 SREBF2 SYN1 SYT3 SYT8 TIRAP TXNRD2 UBE2E1 UBE2S UFD1 UMODL1 UTP3 VAV1 VTI1A VTN WAS
Column: EMS117977-supplement-Supplementary_Data2.xlsx-6235_preselected_GeneSets-Unnamed_550
Caption: run the final BubbleMap analysis, we used a total of 24 selected gene sets (**Supplementary Data 2**)

Genes (112): ABCD4 ACTR1A ANXA1 ANXA11 AP2A2 ATG12 ATOH7 ATP12A ATP6AP1 BCL2 BRSK1 C1QBP CABYR CELF6 CENPI CHN2 CIRBP CITED4 CNKSR3 CNOT9 COX6B1 CYP2R1 CYP4B1 DHX58 DLG2 DNAI4 EIF2AK3 ENSA EPPIN ERCC6 ERG28 EVL FABP5 FAHD1 FSD1 GADD45B GATM GDF3 GFAP GGA2 GKAP1 GNAS GOLT1B GPD1L GPR63 GPR68 GPX1 HABP2 HCFC2 HIF1AN HLA-DQB1 IGLL5 KDELR1 KLF5 LGSN LHB MAD2L1 MFSD6 MMP14 MX1 MYL9 NAPEPLD NBEAL2 NDN NFATC1 OR2B3 OR2Y1 PAFAH1B1 PCSK1 PGM5 PGS1 PHTF1 PIGB PLA2G2A PLA2G4F PLEKHA4 PLS3 PPP3R1 PPT1 PRKCE PRR7 PSPH PTP4A2 REPS2 RERE RFX4 RINT1 RNF20 RRAGA SHPK SIGMAR1 SLAMF7 SLC5A6 SPTBN1 SRSF7 STAT3 SV2A SYK SYT6 TCEAL4 TICAM2 TMEM25 TMEM59 TMEM68 TOMM40L TSKU TUBB4A TYMP UCHL1 ZBTB22 ZFAND2A ZHX2
Column: EMS117977-supplement-Supplementary_Data2.xlsx-6235_preselected_GeneSets-Unnamed_551
Caption: run the final BubbleMap analysis, we used a total of 24 selected gene sets (**Supplementary Data 2**)

Genes (112): ADRB2 AFF4 AGXT AHR ARHGEF17 ARPP19 ATP6V0E2 B3GNT7 BAIAP2L1 BRCA2 CACNB2 CAMK2D CASP3 CAV1 CCL19 CD46 CDK9 CENPQ CIMAP2 CLCN3 CLDN1 CNP COLEC11 COQ6 CST11 CXCL10 DAPP1 DEFB131A DHX30 DIS3 DNAI1 DNTTIP2 DPAGT1 EID3 EPHA4 EPS8 FAM222A FBXW11 GCLM GDF5 GP5 GPR62 GPR65 HAVCR2 HECTD1 HMSD IFNL1 IFNW1 INSYN1 ITFG2 ITGA2 KAT6B KCNK12 KCTD9 KLHL23 KPNA3 LEFTY2 LPAR5 MAP3K3 MPP3 MRM2 MRPL48 MRPS12 MX2 MYBPH MYL5 NCK2 NCOA4 NFKBID NIBAN2 NR4A3 OR2J3 PAM PCGF2 PDLIM5 PIN1 PLAUR PLEKHF2 PLPPR4 POLR1D PRCP PRDX4 PSEN2 PTGES PURG RAB11B RFC3 RUNX1T1 SARAF SCGB1A1 SEC13 SLC16A8 SLC25A48 SLC39A8 SLC46A2 SNN SPRR2G SRCIN1 SREK1IP1 STOM SULT1A1 TIMM8B TMX1 TRIM28 TUBA1A UQCRB UTS2 VPS26A WDR12 XRCC6 ZBP1 ZNF655
Column: EMS117977-supplement-Supplementary_Data2.xlsx-6235_preselected_GeneSets-Unnamed_552
Caption: run the final BubbleMap analysis, we used a total of 24 selected gene sets (**Supplementary Data 2**)

Genes (110): ADCY9 ADCYAP1R1 ADD3 ADH1A ADORA2B AFP AKAP1 ARFGAP2 ARPC2 ATF5 ATP11A ATP6V1G1 B4GALT6 BANK1 BECN1 BNIP5 C1S CACNA2D1 CACNB4 CAMK2A CARTPT CASP12 CCDC12 CD55 CD70 CDH2 CORO1A CPT1C CUBN CXCL10 CXorf65 CYFIP2 DRG1 EIF2S1 ETFB FAM162A FTSJ1 GDAP1L1 GDF6 GOLGA6A H2AC20 HLA-DRA HPSE HSD3B7 HSH2D ITK ITM2C KCNE4 KLK8 LUC7L LY6D MAPK1IP1L MBNL2 MICB MINK1 MRGPRD MSL2 MTCH1 MTDH NAA38 NCAM1 NDUFA7 NDUFS2 NDUFV1 NFIB NKIRAS1 NKX2-2 NOG NPC1 NPPA NUMA1 OR14J1 OR9G9 OTOF PDE1A PELI3 PGLYRP2 PI4KB PLA2G2E PLD4 PPP1R12A PPP2R2B PTH1R PTPRN RIOK1 RPS16 RUSC1 SEC62 SEMA7A SETBP1 SLC11A2 SLC1A2 SLC39A9 SLMAP SOX4 SPOCK2 SRP14 TET2 TFDP1 TINAGL1 TOX TRPM7 TRPM8 TSKU TSPAN9 UBC UBE2D1 ULK4 UQCRC2 ZFP36L2
Column: EMS117977-supplement-Supplementary_Data2.xlsx-6235_preselected_GeneSets-Unnamed_553
Caption: run the final BubbleMap analysis, we used a total of 24 selected gene sets (**Supplementary Data 2**)

Genes (108): ABAT ADGRG6 AGPAT1 AIFM1 APLF AVPR1A B2M BAG1 BAMBI BECN1 BSPRY BTF3 C1QBP C1RL C1orf116 C6orf118 CACNA1H CALM2 CAPNS1 CCL1 CCL21 CCL3L1 CCNE1 CCNT2 CD1D CD4 CDHR2 CDK19 CDK6 CLEC18B COPZ1 COQ8B CRELD1 DBH DDR1 EID1 EIF4E EMG1 EPS15 ETS1 FAM3C FMNL1 FMO2 FOXP3 GCNT1 GDF7 GLCCI1 GNB3 GPRC5B GPSM3 GRIA2 GSK3B HK3 HNRNPUL2 HOXA1 HPSE2 HR IGF1 IL12RB2 JAK2 KAT5 KLHL2 KPNA2 KRTAP1-5 LINGO1 LRRN4CL LYN MBD3L1 MRPS16 MTX3 NARS1 NEXN NLRC4 NOD1 NPPA NPR3 NUDT16L1 OR10C1 PCSK9 PLA2G4F PLA2G6 PLEKHH1 PNO1 PSMC5 PSMG1 RABGEF1 RASA1 RASL12 RPA2 RRS1 RTKN S100A6 SAP18 SCO1 SERTAD4 SFXN1 SGSH SIT1 SLC26A3 SLC26A7 SMAD1 SMURF1 SNAP25 TEX261 UBE3B VCAM1 WDR13 ZNF207
Column: EMS117977-supplement-Supplementary_Data2.xlsx-6235_preselected_GeneSets-Unnamed_554
Caption: run the final BubbleMap analysis, we used a total of 24 selected gene sets (**Supplementary Data 2**)

Genes (109): ADGRV1 AHNAK2 AIRIM APOL3 ARL2 ARMC10 AURKAIP1 BUB1 C18orf54 C1QA C1orf122 C7 CAPN7 CASP8 CCL27 CCZ1B CD3D CD40 CD58 CDK6 CDKN2A CHFR CLDN4 CNST COX14 COX19 COX7B2 CRYAB CSPG4 CUTA CXCL9 DDOST DTNBP1 EIF2AK1 ENTPD7 FCGR1A FERMT2 FGF8 FGFBP1 FOXP1 FZD3 FZD4 GDF9 GHR GJB4 GPALPP1 HRG HSD11B2 ICAM4 IGF1R JADE1 KIR2DS3 LMNB1 LRFN5 LRP8 MAN1C1 MCUR1 MED24 MKI67 MTHFD1L MYO9B NDUFB7 OAZ2 OGT OR2A2 OR4P4 PFKFB2 PGAP4 PGPEP1L PHF1 PIP4P2 PLEKHH2 PLXNA4 PMP22 POM121 PPP1R3C PSAP PUM3 PURA RBBP7 RFX4 RNF169 RPL10L RPS19 SAMD9 SCARA5 SELENBP1 SLC16A9 SOCS3 SRPK2 ST13 SYT16 TBC1D2B TFRC TLR8 TMEM126B TMEM87A TMOD2 TMX4 TNFRSF21 TNFSF13 TOM1L1 TRIB3 TSC1 TXNL4A UGT1A5 WDR47 ZBTB20 ZC3H12A
Column: EMS117977-supplement-Supplementary_Data2.xlsx-6235_preselected_GeneSets-Unnamed_555
Caption: run the final BubbleMap analysis, we used a total of 24 selected gene sets (**Supplementary Data 2**)

Genes (107): ACP5 ADAMTS7 ANKRD39 APP ARMCX3 ARMCX6 ARPP21 ASPHD1 BAX BCL2 C19orf67 CADPS CALD1 CARD14 CERS3 CHRNB3 CISD1 COQ8B DENND4B DNM3 ELAPOR1 ENO2 ERN1 ESR2 EXOSC8 FANCI FBXW12 FHDC1 GDNF GPR137B GSTO1 HTRA1 IL27 ITGA6 JAML KCNA6 KRT86 LPP MAP3K7CL MBL2 MCM2 MEAK7 MEPE MIEF2 MRPL58 MRPS16 MTNR1A MYT1L NME1 NR4A3 NTRK1 NTSR2 NUP58 PAICS PCK1 PCSK2 PGLYRP4 PLEKHB1 PLEKHH3 PLOD2 POLDIP2 PPOX PPP2R5D PPP3CA PROM1 PSEN1 PSMD12 PTPN23 PTPRM PTX3 RAB12 RASA3 REP15 RIC3 ROBO1 RPL34 RUBCN SCD SERPINB7 SF3B5 SLAIN1 SLC25A10 SLC34A1 SLC39A7 SNRPF SNX21 SOD1 SPHK2 STX3 SUCNR1 SUPT4H1 SVIL TCAF2 TGFB3 THSD1 TLR1 TOR1A TUBA1A UBE2D3 UTP14C VAMP2 VPS13C WDR46 ZEB1 ZFP30 ZNF608 ZNF668
Column: EMS117977-supplement-Supplementary_Data2.xlsx-6235_preselected_GeneSets-Unnamed_556
Caption: run the final BubbleMap analysis, we used a total of 24 selected gene sets (**Supplementary Data 2**)

Genes (107): ACTR3 ACVR2A ADCY9 AKAP17A ARHGAP27 ATP6V1C2 BSPRY C6orf62 CBLN1 CD19 CEBPB CHI3L1 CHP2 CKMT1B CNEP1R1 COX17 CYB5A DFFB DMP1 ECHDC2 EIF4B FFAR1 FGA FGFR2 FLRT3 FOXP2 GH1 GNA13 GOLGB1 GPHN GRB10 GSK3B GSN HAVCR2 HBQ1 HDAC3 HIF1A HIF1AN HJV HK3 HOXA3 HTRA3 IL13 ITGA5 LAMC2 LAMTOR5 LYN MBNL1 MLYCD MPPED2 MRPL50 MTNR1B NANOS1 NDUFA10 NDUFA8 NFKB2 NKX6-3 NPY NR5A1 NSG1 OR6M1 OTUD7B PAFAH1B2 PBK PCSK5 PIK3AP1 PLOD2 PPARGC1B PRICKLE1 RAB10 RAD1 RAP1A RB1CC1 RBMS2 RDH10 RNF150 RPL18 RPL26 RYR1 SCUBE3 SELENOI SFTPB SGMS1 SGTA SLC25A12 SLC34A3 SLC39A6 SLC4A7 SOCS2 SPTBN2 STAT3 STX1A TANK TARBP1 TCIRG1 THRAP3 THY1 TMEM63B TMEM67 TNRC6B TRPV4 TXNDC12 VWA3B VWA5A WNT5A ZMYM4 ZSWIM6
Column: EMS117977-supplement-Supplementary_Data2.xlsx-6235_preselected_GeneSets-Unnamed_557
Caption: run the final BubbleMap analysis, we used a total of 24 selected gene sets (**Supplementary Data 2**)

Genes (109): ABCF2 ADAR ALOX12B ALOX15 APOC3 AQP4 ARNT2 BMAL1 BRD8 CARS2 CCL20 CD24 CDK13 CDKN1A CENPF CHGA CIAO1 CLEC4E CNTNAP1 CRIP1 CYB5R3 DAP3 DEFB1 DEFB125 DKK1 DNAAF2 DNM2 EMC10 EYA1 FAM13B FBXL16 FBXO31 FOXP1 FOXP2 GAS6 GEM GH2 GPAT4 GPR137 GPR174 GRB2 HDGFL2 HMGA2 HTRA4 IDS IFT43 IL7 IL9R JARID2 KCTD8 KLHL17 KLRG2 LOXL1 LRRK2 MAPK14 METAP1 MMP10 MRPL17 MRPL47 MSX1 MYDGF NCS1 NEDD4 NMB NMU NMUR2 NR3C1 NRIP1 OFD1 ORC4 OSER1 PAG1 PAICS PARP1 PAX7 PDPN PFDN4 PLS1 PPIF PPP3R1 PRKAB2 PRKACA PRR3 PRSS2 PSMD14 RAB11FIP1 RFTN2 S100A10 SC5D SERPING1 SIM1 SLC17A3 SLC25A3 SNRPB2 SPIDR SPINK5 SYT7 TMEM150C TNNI2 TNRC6A TOB1 TRIM34 TTI1 TUBA1A VASH1 VPS33A YAE1 ZNF644 ZRANB1
Column: EMS117977-supplement-Supplementary_Data2.xlsx-6235_preselected_GeneSets-Unnamed_558
Caption: run the final BubbleMap analysis, we used a total of 24 selected gene sets (**Supplementary Data 2**)

Genes (108): ACAT1 ALDH3B1 BAHD1 BCAP31 BORCS6 BUB3 C12orf75 C22orf23 CASP9 CD274 CD47 CD9 CDKN2D CEP15 CFAP65 CHCHD1 CLCN3 CTHRC1 CYP11A1 DCDC2C DCSTAMP DCXR DDIT3 DEF6 DEFB127 DNM2 EIF5B ELK4 EXOSC3 F2RL1 F5 FBXL3 FCHSD2 FIS1 FLRT3 GABRQ GFI1 HBEGF HDAC5 HOPX HOXB3 HSPA8 HYAL1 IDS IL6 INHA IRF7 KITLG KLHL18 KPNB1 KRT6A LIME1 LPCAT2 LTC4S MAPK9 MPZL1 MYL9 NDUFB1 NEDD4 NMBR OR51Q1 OSTC OXCT1 P4HB PAX1 PDE1A PEX19 PHB1 PJA1 PKD2L2 PLET1 PLS3 PLSCR1 PRC1 PRKAR2B PTGER2 PTPRZ1 RAB34 RAB38 RDH12 RELA RPL21 RPS21 SALL1 SARM1 SAV1 SCARB2 SEPHS2 SH3BGRL3 SHMT2 SRRM2 ST6GALNAC5 STAR TH THOC7 THRA TLR3 TNFAIP1 TOMM34 TOP1 TPSD1 UBE3C UGT2B17 WDPCP WTAP ZBTB18 ZMAT3 ZNF22
Column: EMS117977-supplement-Supplementary_Data2.xlsx-6235_preselected_GeneSets-Unnamed_559
Caption: run the final BubbleMap analysis, we used a total of 24 selected gene sets (**Supplementary Data 2**)

Genes (105): AASDHPPT ACADSB ADAMTS15 ADIPOR1 AKTIP AP3D1 APLP1 ARF5 ATP6V1C1 BBC3 BCL3 C11orf52 CADM1 CAPN6 CBLN1 CCL4 CCR6 CD86 CDKL5 CDO1 CKLF CLDN12 CRAMP1 CRKL CTLA4 CYP11B2 DLD EDNRA ENTPD4 ERCC3 FASN FLRT3 FLT1 FZD3 GFPT2 GJB6 GMPPB GNAZ GPX6 GTF2H2 H4C1 HCAR2 HCFC1 HECA HFE HLA-DRA HMGB1 HRC HSPA5 HYAL2 IL18BP ITGA7 KCNJ14 KIF19 LARP6 LCK LCP2 LGMN LRP4 LSM4 LY9 MAL MAP3K1 MCM3 ME3 MICAL2 MMACHC MRGPRX2 MRPL22 MRPS9 N4BP1 NPY OCM2 OSER1 PDE4C PIK3R2 PLTP PPAT PTPN23 PURA RAC3 RFX1 SCMH1 SCN4B SELPLG SH3BGRL2 SH3GL1 SLC25A28 SLC25A35 SLC6A1 SNRPB SNX20 SPATC1L SPRING1 SPTAN1 SRPK2 STK3 TBC1D25 TGM1 TNFRSF21 WNT3 XCL2 ZNF365 ZNF454 ZZZ3
Column: EMS117977-supplement-Supplementary_Data2.xlsx-6235_preselected_GeneSets-Unnamed_560
Caption: run the final BubbleMap analysis, we used a total of 24 selected gene sets (**Supplementary Data 2**)

Genes (108): ABCC4 ADD1 ADRB2 AGAP2 AJUBA AKIRIN1 APOA1 ARNT ATIC BACE2 BTG2 CD59 CD79B CD99L2 CEP57 CHEK2 CLCN6 CLN3 COQ8A CREB3 CXADR CYCS DAGLA DDHD1 DNAI4 DNM1L DRD4 EVL EYA4 FGFR1 FOSB GGA3 GGT7 GSTA5 GSTM3 HCFC2 HFE HLA-E HSP90AA1 HTR3A HYAL3 IFNA1 IL20 IL20RA IRF9 KLRK1 KRT2 LIN37 MAGEL2 MAGOHB MAPRE2 MLIP MSH6 MT1E NCOA3 NDUFA10 NLGN1 NPY1R NRROS OMG OTOF PALM2AKAP2 PCSK9 PGRMC1 PHF11 PI4K2A PLET1 PLXDC2 PML PRKG2 PRODH PTGFR PTK2 PYDC2 RAG1 RAPGEF6 RCAN2 RHOB RIN1 RNF31 RTP4 S1PR2 SALL3 SERPINB3 SKIDA1 SLC39A5 SMIM11 SRD5A3 SRRM2 STXBP5 TAB1 TBC1D8B TEDC2 TGIF2 TM9SF1 TMEM79 TNNT2 TOMM22 TRMT61B TUBB4B UTRN VOPP1 WARS2 WASHC1 WDFY3 WNT1 ZBED8 ZIC4
Column: EMS117977-supplement-Supplementary_Data2.xlsx-6235_preselected_GeneSets-Unnamed_561
Caption: run the final BubbleMap analysis, we used a total of 24 selected gene sets (**Supplementary Data 2**)

Genes (110): AAMP AARS2 ACER2 ACTC1 ADRB2 AIPL1 ANK3 ANKRD36 ANKRD36B AOPEP AP1M2 AP3B1 APC ARCN1 ARHGAP36 AVPR1B BACE1 BCL7C BMPR2 CAPN15 CD276 CD302 CDH3 CHRM1 CLEC6A CORO1A DCN DUSP3 ECHS1 EMG1 ENO2 ENTPD4 EPB41L2 EPB41L3 EXOSC6 FADS2 FGF14 FGF7 FIS1 GABBR1 GEN1 GPER1 GPSM3 GRB7 H2AC7 HACD3 HAMP HAO1 HGF HYAL4 IFNA21 IKBKE ISLR2 KNDC1 LEP LMNB2 LOXL4 MARCO MGST1 MRPL1 MSH2 NGB NPY2R OR13C3 PADI4 PARVA PELO PHYHIP PIK3CA PIK3R4 PLCD1 PLEKHA1 PLXNA2 PRSS21 PSMB4 PYGL RAB27B RAB38 RAPSN RLIM RNF168 RORA RPL32 RPS11 RRBP1 SCN5A SIRT1 SLC12A4 SLC25A14 SLC25A46 SLC4A8 SNCG SNRNP70 SNRPA SNRPC SPTA1 STUB1 STX8 SYTL3 TCAIM TCEANC2 TEDC1 TGFBI TICAM2 TMEM200B TMEM50B TNC ULBP3 YBX1 ZNF704
Column: EMS117977-supplement-Supplementary_Data2.xlsx-6235_preselected_GeneSets-Unnamed_562
Caption: run the final BubbleMap analysis, we used a total of 24 selected gene sets (**Supplementary Data 2**)

Genes (107): ACVR1 ADAMTS3 ADCY4 ADRB2 AIFM3 ALDH5A1 AP2A2 AP2M1 AP3M1 ARMC6 CCT2 CDH7 CDK2AP1 CFI CFLAR CHMP1A CHRD CLDN9 CSNK2B CYTIP DECR1 EAF1 ECHDC1 ELF4 ENC1 ERCC1 EXOSC7 FRAT2 GABRB1 GOLGA6L9 GPANK1 GSR H2BC11 HADH HGFAC HK2 HNRNPU HOXA9 HOXB8 HS6ST3 HSD3B2 ICAM1 INS ITIH1 KBTBD6 KNOP1 LILRB2 MRPL18 MRPS22 MSRB1 MYLK NAA30 NET1 NF1 NPAS2 NPY2R NPY5R NTRK3 PAXBP1 PDE9A PDZRN4 PEF1 PER1 PFKFB2 PKD1 PML PMPCB PRPH PSME3 PVALB RAB8B RABIF RAD23A RGS9BP RNF8 RPL19 RPS19 RPUSD2 SATB1 SBNO2 SCARA5 SDC3 SDHD SH3YL1 SIX2 SKP1 SLITRK1 SPTSSB STATH STC1 TAF9 TDRD12 TFRC TGIF2 THEMIS THEMIS2 TMEM109 TNFSF4 TRIL TSC22D1 TXN2 UBA3 UBR7 VIRMA YWHAH ZBTB7A ZFYVE9
Column: EMS117977-supplement-Supplementary_Data2.xlsx-6235_preselected_GeneSets-Unnamed_563
Caption: run the final BubbleMap analysis, we used a total of 24 selected gene sets (**Supplementary Data 2**)

Genes (110): AACS ACTR1B ADAMTS14 ADAMTS2 ADAMTS3 AK1 ANXA1 ARFGAP3 ARFIP1 CADM2 CADM3 CARMIL2 CCL3L1 CCR5 CD2AP CHMP1B CHRNB1 CLEC1B CNOT9 COX18 CPNE1 DGCR2 DHFR2 DPYSL3 DUSP1 ECSIT EIF4G3 EPHA4 EPPIN ERG EZR FGFR3 FRMD4B FRMD6 GATA6 GHR GHRH GLYAT GNAI1 HHIP HYAL2 INAVA INSL5 ITIH2 IVNS1ABP KIR2DL2 KNTC1 KPNA4 KRT16 KRT18 LGALS3 LIN37 LMOD2 LRRIQ3 MAP4K5 MGME1 MRPL22 MTARC2 MTREX NAV3 NEDD4 NID2 NPAS3 NRAS OFD1 PCDHB11 PCSK4 PDRG1 PGLYRP3 PLAU PNCK PPOX PPP1CC PPP1R10 PRLHR PTPN23 PUS1 PXDC1 RFWD3 RHOBTB1 RPS6KA5 RTP2 S100A3 SAP18 SCAMP3 SCO1 SERPINI2 SKIC8 SKIL SLC15A4 SLC39A13 SLC39A8 SRPK1 STING1 STOML2 STXBP1 SYT17 TGIF2 THAP10 TNFRSF12A TNFRSF1B TNFSF4 TOMM20 TRPV4 TUBB6 UBXN1 ULBP3 VTI1B ZNF35 ZNF485
Column: EMS117977-supplement-Supplementary_Data2.xlsx-6235_preselected_GeneSets-Unnamed_564
Caption: run the final BubbleMap analysis, we used a total of 24 selected gene sets (**Supplementary Data 2**)

Genes (105): ACOT4 ADCY3 AIMP1 ALDH1A1 AP3S2 ARRB2 ATP6V0B AVL9 CCL24 CD8B CDX1 CEP57 CHRDL1 CIAPIN1 CIMAP2 CRABP2 CSE1L CUL4A DEFB119 DEGS2 DIO3 DLST DUSP15 ELMOD2 EPS8L2 FLCN FUCA1 GAP43 GGT1 GRM1 H2AB1 H4C11 HMGA1 HRNR HSD17B8 IFNA10 IL32 IL36R ITIH3 ITIH5 KRCC1 KREMEN2 LYPLAL1 MEMO1 MMD MPIG6B MRPL13 MRPS26 MYBBP1A MYO18A MYO19 NDC1 NDUFAF3 NDUFB6 NECAB3 NOS2 NR3C2 NTS OR2L5 OXTR PDE10A PDE7A PDIA5 PF4 PIK3R2 PLA2G12B PLXNB1 PNLDC1 PPP1R10 PRIM2 PRPF40A PRPH PSMG2 PTGER3 PTGER4 RIGI RPS6KA3 SCG3 SEMA5A SGTB SLC22A4 SLC24A4 SLC30A5 SLC7A5 SLC7A6 SMARCD3 SNF8 SPAG16 SPTBN2 STX4 TBXA2R TGM2 TIMM23 TJP2 TMCO1 TNNT1 TNXB TOR1A TRIM68 UBA2 UBASH3B UBQLN4 WFDC1 WT1 YBX3
Column: EMS117977-supplement-Supplementary_Data2.xlsx-6235_preselected_GeneSets-Unnamed_565
Caption: run the final BubbleMap analysis, we used a total of 24 selected gene sets (**Supplementary Data 2**)

Genes (105): ACTN1 ADAMTS19 ADCY1 ALDH3A2 AOPEP ARL6IP1 ATL2 ATP6V0B CANX CCNB2 CD248 CD5L CFHR3 CLIC1 CPS1 CRIP2 CYBA CYP2F1 DNAJB14 DPH5 EHD3 EIF2AK1 ELAPOR1 ERBB2 FAM222B FBLN7 GATAD2A GJB3 GPLD1 HPN HSD3B7 HSP90AB1 IDO1 IFNA1 IGLL1 IL17F IL1RN IRF4 IRF7 ITIH4 ITPR2 ITPR3 JOSD1 KCNA5 KCNK6 KDM4D KIF16B KITLG KRTCAP3 LAMC1 LAPTM5 LCOR LETM1 LRRC28 MAP3K3 MAVS MCM3 MMP14 MOB4 MRPL37 MRPL52 MYBPH MYOC NCOR2 NDEL1 NDUFAF1 NOD2 NTSR1 NUP62 OLFM1 OR11H12 PCLAF PDE3A PEX2 PKD1 PNLIP PPM1E PPP1R3C PRKAG1 PRKCE PTPA PTPN1 PTPRT RPE65 RPL14 RPS6KA5 RRAD S100A8 SCD5 SEC14L5 SIM2 SLAMF8 SLC29A2 SPPL2C STAT5B TAMALIN TFR2 TMEM91 TP53INP2 TRIM31 TUBB6 UBE4A USP11 WNK2 ZFC3H1
Column: EMS117977-supplement-Supplementary_Data2.xlsx-6235_preselected_GeneSets-Unnamed_566
Caption: run the final BubbleMap analysis, we used a total of 24 selected gene sets (**Supplementary Data 2**)

Genes (106): ADAM15 ADAMTS4 ADCY8 ADGRE1 AHCYL2 AKT2 ALG1 ANG ANO4 ARPC3 ATP5MC1 C5 C9orf78 CABP2 CATIP CCL19 CDH2 CEBPA CEP55 CGAS CHEK2 CNTN4 COX7A2L CYBA CYP39A1 DENND2B DHODH DRD2 ENOPH1 EWSR1 FAT1 FCN3 FKBP1B FLRT3 FOSL1 FPR1 GALNT3 GATA3 GJA1 GSR GUCY2D H2AC6 HOXB5 IFNA10 INVS IRAK2 ITGA6 ITIH5 ITPKB JPH4 KATNAL1 KCNA5 KDM5A KIF19 KLHL27 L1CAM LARGE1 LAT2 LHFPL6 LTF MAP1B MAP3K2 MAZ MGARP MR1 MRPL3 MRPS18B MSANTD2 NEFH NHLH1 NLRP1 NMT1 NPY2R NUAK1 OASL OGFOD1 OPRD1 P2RY14 PELI1 PKD2L2 PNLIPRP1 PPP1R3B PRKAG1 PUM2 RAB1A RAC2 RAI14 RASSF6 RFC1 RNF5 RPL34 RPS25 RUNX1T1 SCNM1 SEC61G SERPINB12 SLC13A5 SLC43A3 SMN2 SSBP2 TMEM150A TRAF2 USP8 VNN2 WAS ZNF593
Column: EMS117977-supplement-Supplementary_Data2.xlsx-6235_preselected_GeneSets-Unnamed_567
Caption: run the final BubbleMap analysis, we used a total of 24 selected gene sets (**Supplementary Data 2**)

Genes (105): ABLIM3 ACR AFG2B AIDA AKT1 ALYREF APOD ARL6IP4 ATOX1 ATP1A4 B2M CAMK2G CAMK2N1 CBL CCT5 CD46 CDH6 CDKN1B CENPA CFAP221 CHMP2B CIITA CLASRP CPT1B CREM CXCR3 CYP26B1 DCLK1 DGKI DNM3 DSTN DZANK1 EFHB EFNA1 EPHA3 FERRY3 FRMPD1 HMOX1 IFIT1 IFNA13 IGFBP6 IMPA1 IRF3 ITGA5 ITIH6 KIF3B KLHL13 KRTAP4-5 LCP2 LYN MAFF MS4A7 MTG2 MUC20 MYLK NEFH NFE2L3 NHP2 NIPBL NMNAT2 NOVA1 NOX3 NUDT13 OPRK1 PCDHGB5 PIK3R1 PNMA8B PPP1CC PROKR2 PTPRC QRSL1 RECQL REL RPS28 RPS6KA2 RPS9 S100A6 SCARF1 SCCPDH SCNM1 SDCBP SH3PXD2B SIRT1 SIRT6 SLC4A5 SLC5A6 SLC67A1 SNTG2 SOD3 SPIN2B STEAP3 STON1 STUB1 STX12 TIMM10B TMEM14A TNFRSF6B TNPO3 TP53INP1 TYSND1 USP17L2 VAMP3 WNK4 ZNF362 ZNFX1
Column: EMS117977-supplement-Supplementary_Data2.xlsx-6235_preselected_GeneSets-Unnamed_568
Caption: run the final BubbleMap analysis, we used a total of 24 selected gene sets (**Supplementary Data 2**)

Genes (104): ACE ACSM3 AMACR ANG ANXA6 ATP1B2 C11orf71 C2orf76 CAP1 CAPN3 CBX6 CCL21 CCL5 CD200 CDC42EP4 CDK2 CHMP4B CLGN CPNE1 CSDE1 CSTF3 CYB561D2 CYP2B6 DEFB113 DGUOK DHPS EBPL FBXL5 FHL5 FMO1 FOS GALR1 GBA1 GBP3 GFRA1 GGA1 GLYR1 GPR68 HABP2 HLA-DQB1 HLA-DRB3 IFNA14 IFNLR1 IGFBP4 IL33 ITM2A KAZALD1 KCNAB2 KCNIP2 KCTD12 KLF4 LFNG MARVELD1 MST1R MTOR MTRFR MXI1 MYO5C NCALD NDP NDUFS6 NEDD4 NFAT5 NUP155 OPRL1 OR11A1 OTULINL PAK2 PCDHB10 PKD2 PLXNA3 POM121 PON3 PSME3 PTN QRSL1 RASGRP2 RNF183 RORA RPL26L1 RPS6KA3 RRM2 SCG2 SCT SELENOT SIRT1 SIRT5 SLC29A2 SLC6A20 SPPL2A SPRR2B SSH1 STRN3 TIPIN TMEM127 TNFSF10 TOLLIP TRAP1 WNT3A ZBTB24 ZCWPW1 ZFAT ZMYM4 ZNF462
Column: EMS117977-supplement-Supplementary_Data2.xlsx-6235_preselected_GeneSets-Unnamed_569
Caption: run the final BubbleMap analysis, we used a total of 24 selected gene sets (**Supplementary Data 2**)

Genes (104): ACP3 ATP13A1 ATXN1 AVP BMI1 BORA BUD23 CALCRL CALM1 CALM2 CAMK2D CBFA2T3 CCDC71L CCDC77 CCL5 CCNY CCR2 CD96 CHP2 CHRNA9 CKMT1A CLMP CP CTF1 CXCL10 CYP11B1 CYP2D7 FBLN1 FEZ2 FGF21 FIBCD1 FSHB FXYD1 FZD6 GCK GEMIN4 GSR HFE HILPDA HNRNPR HSH2D ICAM5 ID2 IFNA16 IFT20 IL13 IMPACT ITGA8 KCNH5 KCNH7 KDM5D KNG1 KRT25 KRT32 LAMTOR3 LEP LHPP LIMA1 MACROD2 MAN1A1 MMRN2 MRPS35 N4BP1 NCR3LG1 NSL1 NUDCD2 OPRM1 OR51E1 PAXIP1 PDE2A PDLIM4 PLS1 PPM1E PRKCQ PYM1 S100A11 SEC24C SERINC3 SERP1 SIRT2 SLC9A1 SOAT2 SP100 SPIDR SYBU TLR3 TMC6 TMEM39B TOLLIP TRAF6 TRAPPC8 TRIM33 TSPO UBA52 UBE2Q1 UBR5 UGT3A2 USP27X WDR48 XPO1 YARS1 ZBTB5 ZNF329 ZNF384
Column: EMS117977-supplement-Supplementary_Data2.xlsx-6235_preselected_GeneSets-Unnamed_570
Caption: run the final BubbleMap analysis, we used a total of 24 selected gene sets (**Supplementary Data 2**)

Genes (105): ADAMTS15 AMMECR1L ANXA1 AP1AR APBA3 AQP8 ARHGAP31 ARPP21 ATG2A ATP1B4 C14orf132 C4B CACNA2D1 CAPNS1 CAPZA2 CARD11 CD93 CDC40 CDK1 CHML CLTC CNIH1 CNOT1 CXCR4 CYBA DEFB106B DEFB116 DGKA DIABLO DMBT1 DPYSL4 EDN2 ELAVL2 EPHA4 FCER2 GLRX5 GNB1 GNB4 GSTA5 GTSE1 HADHB HNRNPA0 HTR2B HTRA2 IFNA17 IRX3 ISG20 IZUMO1 JUND KCNJ16 KDM1B KY LDHD LIMD2 MAP3K9 MMP1 MPZ MTARC2 NAA10 NDUFAB1 NIPSNAP1 NLRP1 NMB OR14J1 OR1D2 OXA1L PAXIP1 PDC PIGF PLAAT4 PLEKHF2 PPM1H PRDM13 PREPL PRKCI PSEN2 PSMB5 QTRT1 RASSF1 RNF44 S1PR1 SCAMP2 SLC25A34 SORBS3 SPTBN4 SQSTM1 SSR4 SSTR2 ST6GALNAC5 SUSD1 SYNE1 SYNPO2L TAPBP TGFB1I1 THY1 TNFRSF25 TPK1 TRAF1 UBL5 VAMP8 VASN WDR75 XPO4 ZBTB2 ZNF189
Column: EMS117977-supplement-Supplementary_Data2.xlsx-6235_preselected_GeneSets-Unnamed_571
Caption: run the final BubbleMap analysis, we used a total of 24 selected gene sets (**Supplementary Data 2**)

Genes (102): ACOD1 AKT1 ANXA9 AQP5 ARL8B ATP1B1 ATP2B1 ATP6AP1 BAIAP3 BAP1 C1QTNF3 C9 CACNG1 CAD CARD8 CCL7 CENPL CLTB COX16 CR2 DCAF11 DCXR DSE DTNA EEF1E1 ENOPH1 FGR FNTA GDPD1 GEMIN6 GNG10 GTPBP4 HELZ2 HOXC6 IFNA2 IFNGR2 IL12RB2 IL4R KCNH8 KCNJ1 LMO1 LNX2 LRMDA LRP6 LTC4S MAB21L4 MAP3K3 MAPK14 MFAP5 MMP13 MOXD1 MRPL43 MTX3 NDFIP1 NR0B2 NUBP1 OR10Q1 OR1F1 P3H1 PCBP1 PCSK1 PIRT PLAAT1 PML PPM1L PSPH PTPN6 RAB27A RASGEF1A RFC4 RFK SDR39U1 SERBP1 SIRT3 SLC24A3 SLC25A29 SLC30A3 SLC71A2 SNCG SNTB2 SPON2 STOML2 SYT7 TANK TCF4 TLK2 TMC4 TMEM107 TMEM47 TNFRSF1A TNFRSF21 TNRC6B TOMM40 TRA2B TRIM8 TXNDC9 UBE4B UCP2 WAS ZBTB35 ZBTB8A ZP2
Column: EMS117977-supplement-Supplementary_Data2.xlsx-6235_preselected_GeneSets-Unnamed_572
Caption: run the final BubbleMap analysis, we used a total of 24 selected gene sets (**Supplementary Data 2**)

Paper: PMC7610367 (part 28 of 42)
